Paper: PMC6461666 (part 1 of 3)
Source: Rummagene, which extracts columns of genes from supplementary tables. Genes are given as human symbols even where the study used another organism, and not in the table's order.

Column: 41598_2019_42445_MOESM4_ESM.xlsx-Interaction_dataset-Official_Symbol_Interactor_A
Caption: A (orange). The list of DYRK1A interactors and substrates was curated manually (Supplementary Dataset **3**)  Dataset 3
Genes (43): HIPK2, RFPL2, RAD54L2, EGLN3, TRAF3, CLTC, TBC1D7, PRKACB, BARD1, FOXR2, CTBP1, SMAD3, MAP3K5, TBP, C10orf71, DYRK1A, NXF2, BRCA1, ID2, EGLN2, FAM117B, XPO1, SH3GL2, RNF169, PEA15, BTRC, PRKN, SNCA, FAM53C, LZTS2, NTRK1, DNM1, SFN, FNTB, LRCH3, YWHAG, LATS2, LIPH, MED23, TSC1, MAP3K1, PRKACA, DCAF7

Column: 41598_2019_42445_MOESM4_ESM.xlsx-Interaction_dataset-Official_Symbol_Interactor_B
Caption: A (orange). The list of DYRK1A interactors and substrates was curated manually (Supplementary Dataset **3**)  Dataset 3
Genes (209): ABCD3, ABLIM1, KIAA1217, AMPH, CDK18, SRSF3, DCTN2, CASP9, EP300, AKR1C2, LRCH1, LZTS1, CAVIN1, YBX3, CCDC8, FAM117B, NPM1, CIT, RASA1, H2BC3, TSC2, CTNND1, PYCR3, NTPCR, SF3B1, TRA2B, H3C1, OBSL1, DYRK1A, CNOT3, USP7, YWHAB, CNOT9, TJP2, PRKACA, CDKL5, SMAD2, EIF4B, ANLN, GLUL, PPFIA1, FOXO1, SFPQ, PCMT1, SIPA1L2, CAPN1, PRKAR2A, LRRFIP2, GYS1, PCNT, CREBBP, XRN1, TSC1, CNOT7, H1-10, NFATC4, MYO1E, GOLGB1, YWHAH, PGAM5, ASPH, SPRY1, HNRNPUL1, PHYHIP, TGM2, TP53, PFKP, DNAJB11, RPS24, AHCY, SKIC8, SKIC3, PPP1R3F, FLNC, PICALM, SRSF7, DYNLL2, RFX7, MAPT, TOLLIP, CNOT12, CNOT10, AHNAK2, LZTS2, SPRY2, SHROOM1, CNOT1, RBL2, SNX18, SRSF4, GLI1, FNTB, NUDT1, SRSF1, RPS26, TRAF2, LIMCH1, YWHAE, SFXN3, CCNL2, TROAP, PRKACB, ARPC5L, CNOT2, CCND3, GLCCI1, HSBP1, TPM1, TBC1D7, FAM117A, SEC16A, PLEKHA5, UNC119B, KANK2, NOTCH1, RCAN1, SPRY4, SNCA, SLC1A5, ACTR1A, ALDH18A1, MAP3K5, PRKAR1A, KPNB1, OPA1, TMOD3, TCOF1, PDXK, CCT5, MOV10, FAM53B, CLTC, AKAP11, FAM53C, ACAT1, IRS1, BRAF, EVPL, LIN52, UTRN, RBL1, SPRY3, DPYSL3, CLASRP, DCAF7, MYO1C, H4C1, ID2, PRKN, PAWR, RAD54L2, RPL13, CAPN2, LUZP1, SIPA1L3, RTRAF, VAPA, KIF23, WDR26, RB1, IGF2BP3, NFATC2, TRIM21, TUBB, MYC, SEPTIN11, H2AC25, DOCK6, DYNLL1, TMOD2, RPL10A, DNM1, LPIN1, RAI14, FNTA, ENAH, ICE2, MAP2K1, MAP1B, KIF20A, VASP, TARDBP, CAMK2D, PRMT5, AP2A1, ARHGEF17, G6PD, NUP155, RBM39, CCNA2, PALLD, APP, KIAA0232, SRSF5, POLR2A, LRCH3, LPP, RBM10, GOLGA2, PDLIM5, CNN2, SLC25A1, CNOT11, CALD1, SIPA1L1, JCAD, RNF169, PPL, ICE1

Column: 41598_2019_42445_MOESM3_ESM.xlsx-HTE_AbC1_WT_KO-Gene_Symbol
Caption: in much fewer proteins with a SS > 0.6 (Fig. 1C and Supplementary Dataset **2)**  Dataset 2
Genes (547): YWHAG, DYNLL2, TPR, SQSTM1, RPL34, TRAFD1, COLGALT1, HAUS8, S100A6, SNRPD3, MYL6, CBX3, LDHB, G3BP1, NPM1, EEF1D, DBNL, PDLIM5, RPL19, RPL23A, HNRNPR, LARP4, RPS16, PRPF8, TLR6, KIF23, MAP4, RPL10A, CSNK1A1, BANF1, EPRS1, PLEC, RPN1, TAF15, TRIM28, G6PD, SPTBN1, SEC31A, SLC25A13, RPL35, ATXN2L, SEC16A, ERH, CCT5, DHX9, MYL9, RPL38, RPL21, LMO7, EIF3D, H2AX, TSLIG3A, NAP1L1, RPS26, WDR82, ARF4, TUBA4A, CAPZA1, RPS25, RPL28, TRAPPC12, DDX17, HNRNPH3, MRPS34, RPL36A, NCOR2, RBM14, CEP131, UTRN, TUSC1, PPP1R18, TRIM25, PKM, RPL15, MCCC2, EEF2, RAI14, RPS13, CALM1, ALDH16A1, PKP3, RPS15, RPS27, EIF4G3, TACC3, SMARCC1, MAPKAP1, SACK1H, FAM53C, HNRNPK, RPL30, SBSN, TXN, RPS14, H1-1, IKBKG, TAGLN2, INA, PCM1, SEC24B, PABPN1, RPL32, PRKDC, SEC13, ABCE1, FN1, NONO, TBCA, CTTN, MYH14, PPP1CC, RPL36, SAP18, DAB2, RPS29, KIF20A, HNRNPA1, SEPTIN9, TRAP1, RPS2, RPL14, LMNB1, TPM4, DPYSL3, EWSR1, SERBP1, AHCY, TXLNA, RPLP0, FLNB, TPX2, GSPT1, RPL24, PAWR, CDC42, H2BC11, SEC24C, LMNA, ZC3HAV1, H4C1, GAPDH, PDE3A, SPTAN1, MYL12A, SNRNP200, BAG2, TRIP6, DHX15, GPS2, COL3A1, ANXA2, RPL27A, SF1, HNRNPA3, RPS27L, PFKP, DES, CPS1, IGF2BP3, LGALS1, POM121C, FXR1, PRKAR2A, SEPTIN11, GNL3, LUZP1, FBL, MACF1, SLC25A5, HSPB8, EIF4A1, HNRNPF, CTNND1, ZNF217, HSPD1, APC, GOLGB1, YWHAH, TRIP13, FGB, CAD, PRRC2B, HSPA9, RPS23, FERMT2, COPA, G3BP2, RPL13, RPL7, RALYL, SRRM2, RPL29, HNRNPH2, KANK2, BASP1, DDX54, NUCLEOLIN, RPL11, CFL1, NES, DDX5, JUP, REPIN1, TCP1, STRAP, RPL9, DSP, C1QBP, YWHAE, TBL1XR1, KBTBD3, CSE1L, RBBP7, RPS11, ALYREF, DROSHA, SRP54, MIF, ATP5F1A, RPS6, MYO10, CAMK2D, SLC25A1, RPL7A, MTHFD1, RPL3, RPS15A, PYCR3, SON, HSP90AB1, KHDRBS3, SPATS2L, C4A, TUFM, IMPDH2, TFG, TRIM27, TECR, TUBA1B, SAFB2, EPB41L1, RTCB, ILF2, DLGAP5, SYNCRIP, PRRC2C, DCAF7, MYH10, RPS7, PPIA, DDX3X, TUBB, TES, H2AZ1, PPL, UBAP2L, YLPM1, AHNAK, PALLD, CNN2, PPP5C, ZCCHC17, LRRC59, SRP14, HNRNPU, RPL37, ATAD3A, TRMT61B, TRIM21, PCBP1, CLTA, NOP53, EIF3B, RACK1, ARHGAP9, SAFB, CCT2, TRIOBP, RPS9, DERA, HNRNPUL2, RPL5, MATR3, HNRNPA0, CSTB, NUMA1, HSBP1, TPM1, BAG3, LDHA, MAGED2, SRSF3, ACTG2, SPATS2, HMGN2, RPS4X, ILF3, TJP2, PGAM5, ZNF638, MAP1B, CENPF, DNAJA1, RPL12, YBX1, CHCHD3, PHB2, RBM8A, DYNC1H1, FAU, ATP5F1C, CTNNB1, NUCB2, FGG, RPLP2, PNN, RPL35A, CSDE1, RPL17, FARSA, TGM2, SLC3A2, NUP155, EEF1A1, DDX39A, PCBP2, H1-0, RPS27A, HSPA1A, CAPZB, KIF5B, H1-5, GANAB, MKI67, RPL39, ACTB, PDLIM7, TJP1, HSP90AA1, RAN, TPM3, RNPS1, MED1, TUBB4B, COPE, CARM1, NUP214, DYRK1A, FCRL5, ARHGEF2, MAP7D2, LARP1, PCNT, CAPRIN1, RUVBL2, FXR2, RPL6, MIDEAS, ITGB4, YWHAQ, RPL31, ATRX, CHTOP, TCOF1, GOLGA2, EMD, RPS10, PABPC1, RPL13A, ATP5PO, HNRNPH1, PHB1, HSPB1, H2AC12, EIF4B, VIM, RPL8, XRCC5, CAPZA2, TMPRSS4, EIF4A3, SFPQ, UQCRC1, GLCCI1, JPT2, PRDX1, LDHAL6B, CALU, TUBA1A, CALD1, IMMT, RPS3A, AP2B1, LIMCH1, ZHX1, YWHAZ, RPS24, TUBB2A, PPP1CA, KIAA1217, BOD1L1, PPP1CB, CLTC, MBNL3, ACLY, OGT, RPL23, AP2M1, GNL2, ACTBL2, RPS19, PHGDH, U2SURP, RPS17, FLNA, GNAT1, DDX21, FMR1, PPP2R2A, RPL37A, RCN2, DYNLL1, NUP62, DIDO1, UQCRC2, LPP, HEXIM1, CNOT1, TNS3, PELO, PPFIA1, NUP153, UBAP2, MEPCE, ZC3H18, HDAC2, XRCC6, YBX3, RPL18A, S100A4, CCT3, HNRNPA2B1, HSPA8, EIF3I, ACTG1, WDHD1, PDCD6IP, S100A10, RPS28, CDK9, RNF169, RPL26L1, TOP1, SMC3, RPL22, NSUN2, CLTCL1, LSM14A, DPYSL2, HRNR, HNRNPL, ACTC1, RPL4, HSPA5, ANO8, PABPC4, AHNAK2, POLDIP3, ADGRF3, ATAD3B, EPPK1, CNOT12, FASN, EVPL, FRAS1, CDKN2A, BCLAF1, RACGAP1, MYO1C, FLG2, ANLN, DLG5, MCM7, CLINT1, XRN2, ENO1, H2BC12, FUS, PHLDB2, RPS8, DDX1, RPS18, HNRNPD, RPL27, SLC25A6, PTBP1, RPL26, CIT, DDX28, PRDX4, ABCB9, TUBA1C, SDHA, MAP7, HNRNPUL1, TUBB6, MYH9, EIF3C, RPS20, RBMX, SERPINH1, PLOD3, H1-4, FAM120A, RPS12, RPL10, ALDOA, HDAC1, HNRNPM, CLTB, CEP55, SFN, SCRIB, RUVBL1, TP53BP1, HNRNPC, SEC23A, RPL36AL, LIMD1, EIF4G1, BUB3, KHDRBS1, EIF3A, RPS3, THRAP3, IQGAP1, MISP, SDCBP, RPLP1, DCD, GLUL, H1-2, RPS5, TMOD3, RPL18, SLC25A3, MPRIP

Column: 41598_2019_42445_MOESM3_ESM.xlsx-AbC1_WT_KO_Rep1-Gene_Symbol
Caption: in much fewer proteins with a SS > 0.6 (Fig. 1C and Supplementary Dataset **2)**  Dataset 2
Genes (527): SEPTIN11, EIF4A3, RPL18A, GLUL, SMC3, SERBP1, DDX5, DDX1, DIDO1, CNN2, PCNT, RPL39, IKBKG, RPL13, RPL26L1, EIF4G1, CLTCL1, FXR1, CTNND1, ARF4, PCBP2, LDHB, EIF3I, EIF4G3, PRRC2B, ENO1, UQCRC2, SAP18, CIT, SLC3A2, RPS27L, DDX39A, DPYSL3, TUBB4B, CCT3, EVPL, CHTOP, TUBA4A, JUP, DCAF7, RPS5, TUBB, ITGB4, RNPS1, HNRNPH2, DDX54, HNRNPD, RPL29, HNRNPU, ARHGEF2, GNAT1, ACTG1, ALDH16A1, H4C1, LGALS1, MCM7, ATRX, SPATS2L, PABPC4, LPP, CEP131, RPL34, RPL32, DYNC1H1, KANK2, PLOD3, PDLIM7, EIF3C, PCM1, RPL35A, LRRC59, CENPF, DPYSL2, CPS1, DSP, FGB, RPL7A, MTHFD1, C1QBP, RPS27, DDX28, YWHAH, PDCD6IP, PHGDH, UBAP2, TJP2, SQSTM1, SEPTIN9, SON, SYNCRIP, GSPT1, PABPN1, YBX3, FRAS1, YBX1, MAP1B, RPS28, RTCB, EMD, DLG5, RPL12, SEC16A, SDHA, RPS25, MAP7, LSM14A, CDK9, CCT5, SRP14, MAP4, MBNL3, PKM, TPX2, STRAP, MAPKAP1, PRKDC, H2BC11, CAPZB, EPB41L1, SRP54, CAD, SLC25A6, CAMK2D, ARHGAP9, HNRNPA0, ABCB9, HNRNPA3, PPP1CB, BAG2, VIM, HEXIM1, BANF1, PHLDB2, TSLIG3A, TUBB6, RPL28, RPS7, DYRK1A, CLTB, RPL27, KIF23, RPS15A, THRAP3, COL3A1, MYH10, EIF3A, RPS9, RPL7, SERPINH1, LARP1, RPL31, RPL36, REPIN1, CLTC, NES, PKP3, GANAB, RPL38, ILF3, TPR, MED1, GOLGB1, RPS11, NOP53, SLC25A3, IMMT, SEC24C, TRIP6, DHX15, TRAP1, NUP153, HRNR, CTNNB1, PDE3A, TRIOBP, FLNA, COLGALT1, ADGRF3, CTTN, SLC25A1, CAPRIN1, PPP1CA, GNL2, SPTAN1, UBAP2L, MYO10, CAPZA1, PPP1CC, GNL3, TMPRSS4, RPL18, RPL13A, DAB2, DBNL, RPL30, RPL22, MYH9, RNF169, KHDRBS3, EWSR1, CNOT12, YLPM1, G6PD, RBBP7, TRIP13, U2SURP, DYNLL2, EEF2, HNRNPH3, MRPS34, KBTBD3, HDAC1, S100A6, RPL8, EEF1A1, HBA1, CSE1L, PYCR3, SPATS2, LDHA, NUP214, RPS3A, FAM120A, RBM14, ATP5PO, SEC24B, PPP1R18, C4A, TPM4, YWHAE, RPS27A, EEF1D, CSNK1A1, HMGN2, FASN, PPIA, POM121C, TUBA1A, RPL3, RPLP0, ACTB, MEPCE, PPL, INA, RPS3, RPS17, ZC3H18, UTRN, EIF4A1, GOLGA2, H2AC12, ZNF217, SRRM2, DCD, SAFB2, G3BP1, KIF20A, HSPB8, HNRNPA1, KIF5B, JPT2, RUVBL1, COPE, RPS26, RPL11, MATR3, ATXN2L, ACLY, IMPDH2, HNRNPL, TRIM25, PPP5C, DERA, RPL35, ZC3HAV1, NSUN2, RAI14, RPL24, DES, SCRIB, ATAD3B, RPL15, MPRIP, FN1, AHNAK2, MYL6, SEC23A, NPM1, SEC13, FMR1, PGAM5, TPM1, RPS23, H2BC12, RPLP2, MYL9, FUS, PRPF8, BAG3, HAUS8, EIF3B, EPRS1, PHB1, ACTG2, ANO8, RPL37A, NUMA1, MISP, NUCLEOLIN, MYL12A, OGT, TP53BP1, RPS4X, WDHD1, BOD1L1, TNS3, CARM1, LMO7, HNRNPR, CAPZA2, RPL37, CLINT1, RPL10, NUP62, RPL5, UQCRC1, PRKAR2A, DYNLL1, PALLD, NAP1L1, LDHAL6B, TAGLN2, MAP7D2, PPP2R2A, TUSC1, PDLIM5, PFKP, HSPD1, ILF2, SLC25A5, HSPB1, LUZP1, TJP1, TMOD3, TRIM28, XRCC6, MYH14, ATAD3A, RPL27A, YWHAZ, PPFIA1, AHCY, TACC3, SNRPD3, RPS16, RUVBL2, TXN, DROSHA, TPM3, TRMT61B, ANLN, DDX21, RPS13, HSPA8, CDC42, RPL23A, CDKN2A, RPL6, TRAPPC12, SMARCC1, NCOR2, RPL17, TBL1XR1, TES, COPA, EIF4B, SNRNP200, TFG, HNRNPK, RPS24, BASP1, NONO, ZHX1, LMNB1, LARP4, AHNAK, DHX9, RPLP1, TUFM, BCLAF1, RPL9, KHDRBS1, FXR2, FGG, GPS2, PRRC2C, PCBP1, MKI67, TRIM27, ZNF638, SFPQ, RPL36AL, RAN, RPL4, RPS29, ANXA2, MCCC2, RPL14, ATP5F1A, CALU, CSDE1, HSP90AB1, RPS2, IQGAP1, SLC25A13, EPPK1, SPTBN1, RACK1, SBSN, TUBA1C, S100A10, DDX3X, HSP90AA1, H2AX, H1-0, RPS18, KIAA1217, DDX17, GAPDH, RALYL, HNRNPUL2, HSPA5, IGF2BP3, TCOF1, TGM2, TRAFD1, TXLNA, MAGED2, SDCBP, FBL, H1-2, AP2M1, HNRNPUL1, ALYREF, PAWR, RPN1, RPS15, POLDIP3, EIF3D, TLR6, HSBP1, YWHAG, CALD1, RCN2, HNRNPA2B1, HDAC2, CCT2, RPS12, TECR, RPL10A, HSPA1A, RPL23, PLEC, CBX3, PNN, RPL19, MACF1, RPS14, HNRNPF, SF1, ACTBL2, XRCC5, G3BP2, ABCE1, FERMT2, TUBB2A, HNRNPM, SEC31A, SFN, MYO1C, RPS6, RPS8, CHCHD3, RBM8A, RPS20, PABPC1, APC, MIDEAS, HNRNPC, CNOT1, YWHAQ, LMNA, PHB2, FLG2, PRDX4, DLGAP5, H2AZ1, TAF15, RPL21, LIMCH1, HSPA9, LIMD1, PRDX1, PTBP1, CEP55, ATP5F1C, SACK1H, HNRNPH1, DNAJA1, RPL26, AP2B1, XRN2, CALM1, FARSA, FLNB, BUB3, SAFB, TCP1, H1-5, RPS10, RBMX, RPS19, PELO, SRSF3, ERH, CLTA, NUP155

Column: 41598_2019_42445_MOESM3_ESM.xlsx-AbC1_WT_KO_Rep2-Gene_Symbol
Caption: in much fewer proteins with a SS > 0.6 (Fig. 1C and Supplementary Dataset **2)**  Dataset 2
Genes (119): HSPA1A, ANXA2, RPS24, RPL17, RPL31, PKM, RPL11, RPS14, CAD, PRDX1, H1-1, ATP5F1A, RPL36A, TUBB6, RPS2, HSPA8, RPL27A, TRIM21, DYNLL1, MYL6, YBX1, H1-2, CSTB, FRAS1, ALDOA, FLNA, VIM, HRNR, HSP90AB1, PLEC, RPS8, FAU, ACTB, CPS1, TOP1, YWHAE, RPS27A, HSPA5, RPL39, GLCCI1, CFL1, ACTBL2, HSPD1, RPS3, EEF1A1, H2AC12, H1-0, RPL28, HSP90AA1, FAM53C, RPL26, RPS29, MIF, PPIA, PABPC1, TRMT61B, DCAF7, H4C1, RPL18, TUBB2A, H1-5, RPL35, BASP1, MYH9, TLR6, HSPA9, RPL13A, RPS20, RPL38, RACGAP1, ACTC1, RPL21, RPL37A, H2BC11, FCRL5, ZCCHC17, EPPK1, GSPT1, GAPDH, TUBB4B, RPL32, WDR82, DYRK1A, RPS23, RPL4, TUBB, RPS17, RPL23A, NUCB2, RPS6, RPL7A, TXN, YWHAQ, TBCA, FASN, ENO1, RPS4X, RPL22, NUMA1, TUBA1B, PCBP2, TUBA4A, RPS11, DCD, LDHB, RPL23, RPLP2, RNF169, H1-4, RPS16, RPS25, RPS3A, H2BC12, LDHA, PCBP1, S100A4, RPL13, RBM14, RPL10A

Column: 41598_2019_42445_MOESM3_ESM.xlsx-HTE_AbC2_WT_KO-Gene_Symbol
Caption: in much fewer proteins with a SS > 0.6 (Fig. 1C and Supplementary Dataset **2)**  Dataset 2
Genes (737): BDP1, PRKAR2A, RPS11, EIF4G3, ETF1, TBC1D10C, YBX1, PABPC1, CPSF1, C1QBP, DIAPH1, PRDX2, CAVIN1, LRRFIP1, PRMT5, HSPA8, RACK1, TLN1, MYH11, RCN2, FLNB, PRRC2A, TUFM, CBX3, SRP72, RAI14, DAB2, LDHB, FAM53C, GRSF1, RPL11, EWSR1, RPL23, CARM1, NUP88, FRG1, DOCK7, SEC16A, ARHGEF2, TSN, HNRNPDL, UBA52, DNAH9, ZC3HAV1, DHX15, PPP1CA, CCT6A, LMNA, SRSF10, RPL17, IMPDH2, DIDO1, ANXA2, MYL6, CALU, SCRIB, EIF3A, OSBPL7, SF3B1, KIF20A, SLIRP, POLDIP3, HADHA, TAF15, TRIM21, HSD17B10, SRP68, RPS20, VIM, NOP53, ECHS1, KPNB1, CSDE1, TXLNA, PCMT1, RACGAP1, MRPL43, HP1BP3, RPL18A, SLC25A4, RPS24, HNRNPU, RPS5, RBM10, COMMD9, FXR2, IGF2BP3, RP9, ARF3, CAPN2, AKAP13, TTK, RPL37A, RPS15, STAT3, CNOT9, NME1, FERMT2, GPS2, PPL, RNPS1, GLUL, TRMT61B, CDKN2A, PCBP2, SERBP1, MIF, DDX5, SEC31A, RPL36AL, VIRMA, NUFIP2, YLPM1, ANAPC7, EIF3I, WTAP, UTRN, KIF5B, EPPK1, SH3PXD2B, CDC42, DPYSL2, SLC3A2, H2AC21, MCM6, TRIP12, PYCR3, ACTG1, MRPS25, MOV10, RTCB, NME2, PALLD, RPS27L, EVPL, TPM2, TNS2, MTUS1, MAPKAP1, SRRM2, FBL, RPL15, SLC25A6, RBBP7, USP10, RBM15, TPM3, MDC1, PCM1, RPL26, EEF1D, EEF2, TPR, EIF3D, ELAVL1, RPS19, RPS2, NSUN2, DSG1, GNL3, SEC23A, RPS13, CTNND1, PLEC, FAU, NUP35, SMARCC2, SDHA, HNRNPH2, RPL7, KHDRBS1, PTBP1, RAB14, HNRNPF, IKBKG, MRPS22, ALB, NAP1L1, PNN, CASP10, PPP1R12A, PRRC2C, TRIO, LUC7L2, RPL7A, SLC25A12, KHSRP, RUVBL2, SEC13, H2AZ1, RPLP0, TUBA1C, DYNLL1, HNRNPAB, MAPK1IP1L, TUBB, AARSD1, NONO, ZC3H13, BASP1, RPL39, SRSF7, LMNB1, EIF2AK2, SAFB2, RBM6, ACTBL2, RPS4X, CPS1, LSM14A, IMMT, RPS12, RPL14, TUBB4B, BAG2, PRMT1, RPSA, BAG6, VCP, MCCC2, SLC25A3, PABPC4, LMNB2, PCNT, FARSA, TNS3, NUP153, SSB, PRDX4, RBMX, PGAM5, CTTN, H1-5, RPL21, NCOR1, HSP90B1, DNAJA1, DBNL, ILF3, RAC1, MRPS34, RPL4, ZCCHC17, RPL28, GIGYF2, HNRNPK, H3C1, FUS, MCCC1, HSPA1L, MATR3, DBN1, PDLIM5, NUMA1, SLC25A13, PDE3A, MYL12A, SEPTIN7, RPL22, MYH10, ATXN2L, MCM5, AIMP2, WDR77, CNOT12, CRIP1, LIMD1, ZNF638, LRRC47, IARS1, RPL32, MRPL49, YWHAG, CSE1L, CPSF2, RPL36A, RPL13A, XPNPEP3, KHDRBS2, REPIN1, DPYSL3, DHX30, PUM1, LPCAT1, TPM1, YWHAZ, AP2B1, YWHAQ, LIMCH1, CALM1, CYC1, TPX2, TACC3, SFPQ, H1-0, PARP1, HNRNPD, DDX54, LARS1, PPFIA1, YWHAB, PRRC2B, HSPD1, DCAF7, CCT3, DDX1, MIIP, SUPT16H, RBBP4, DDX28, TRIM27, EMD, HSBP1, TOP1, PHF6, RNF20, H1-4, SPECC1, SMARCA4, DHX9, HNRNPA1L2, KBTBD3, NCOR2, CTTNBP2NL, TBL1X, TRIM25, KIFC1, SERPINH1, CAMSAP1, FXR1, CIT, EIF2S3, CEP131, GTF2I, RPL27A, TRIM28, HSP90AA1, ACLY, SPTBN1, UPF1, SRSF6, EFTUD2, DDX6, APOB, COPB1, FSTL5, LDHA, XRCC5, AP2M1, EIF4B, STRAP, CAMK2B, ACTC1, DDX39A, ACTL6A, LRBA, ABCD3, TNRC6B, SRSF3, TSLIG3A, KMT2D, SNRPD3, LRRC59, HNRNPUL2, LMO7, PLS3, RNF40, SNRNP200, WDR33, KIF5C, MRM1, RPL10A, H2AC1, PPP1R18, CFL1, MCM7, SEPTIN9, DCTN1, EIF3C, EIF3G, PRKDC, CPEB4, RPL29, ALDH18A1, MRPL22, CAV1, LARP4, SF1, RBM25, DPYSL4, ATP5PO, CLTA, RPL38, ZYX, ANAPC16, FASN, SMARCC1, PRPF8, PPP2R2A, MAGED2, MRPL12, RPS14, TUBB6, HUWE1, HSPB1, GLCCI1, DYNLL2, MAP7D1, RPS3, MYO1C, CCDC137, CAPZA2, TFG, RCN1, FIP1L1, YWHAH, STK4, LUZP1, RALY, RNF169, RPS10, KIAA1217, TCP1, THRAP3, ATP5F1C, TMPO, ARF4, RPS26, ACTB, RPS17, DYRK1A, PAWR, RPL3, PKM, AGO2, RPL35A, STOM, ACACA, HRNR, RBM3, TRIP6, MPRIP, H1-2, HCFC1, PHGDH, NUP50, CEP170, DDX50, EEF1A1, TXLNG, HNRNPR, FMR1, CEP20, CCT2, CTPS1, ENO1, H4C1, RPLP2, HNRNPUL1, RPS6, HNRNPA1, JPT2, COPE, MSN, FAM120A, HNRNPC, TUBB4A, CENPI, YBX3, RPLP1, HSPA1A, H2BC12, HNRNPA0, RPL36, EIF3B, ATAD3A, G6PD, UQCRC1, SRP9, RPL19, CALD1, KIF23, TCOF1, LASP1, H3-5, GANAB, PCBP1, UBAP2L, H1-1, MCM4, SLC16A1, JUP, RARS1, AKAP17A, SPTAN1, RPS7, CNN2, PKP3, ACTN4, TUBB2A, MYH6, RPS3A, RPL23A, CLTB, OGT, XRCC6, IGF2BP1, RPL18, TJP2, SLTM, BANF1, YWHAE, EIF4A3, SPATS2L, CAT, CDC27, ILF2, RPL5, INA, MTHFD1, RPS15A, PPIB, SNRPB, NUP62, DDX21, TUBA4A, TKT, RPS23, PA2G4, RPS18, CLTC, SNRPD1, U2AF1, PTMA, RBM14, CRMP1, TPM4, KCTD3, VASP, CCDC6, ZC3H11A, COL4A2, KIF15, PRR3, HNRNPA3, BUB3, FLNA, AHNAK, PARK7, PPHLN1, G3BP2, RPN1, ACTG2, MRPL57, DDX23, RPL12, AHNAK2, LARP1, IQGAP1, SEC23B, CENPF, CAMK2D, KANK2, MYH9, RPL6, PDCD6IP, HNRNPH1, NUP214, TES, CLTCL1, ITGB4, DSTN, TJP1, TRMT112, PEG10, AP2A1, LLPH, ATAD3B, RPRD2, LDHAL6A, TXN, CAPZA1, EPRS1, RPL24, RPL27, RPL8, CHTOP, H2BC11, RPL31, SND1, AKAP9, MKI67, H2AC12, SEC24C, DAZAP1, RPL35, GOLGA2, UQCRC2, GOLGB1, GSPT1, GAPVD1, HDLBP, CNOT1, MAP7, CDK5RAP2, MYO1E, TOP2A, RUVBL1, ALYREF, RPS27A, DDX3X, POLE3, DHX36, MCM3, XRN2, RPL30, MAP4, SQSTM1, BST2, TBL1XR1, PPIA, DSP, DYNC1H1, RPS28, PHB1, RPS9, MRPL28, CAPZB, NUCLEOLIN, LPP, HNRNPA2B1, KPNA2, LYAR, BCLAF1, ALDOA, RTRAF, KPNA6, CPSF3, CCT5, NXF1, HSPA5, USP9X, COLGALT1, HNRNPM, HSP90AB1, EIF4G1, HPRT1, CSTB, BAG3, KIF14, PHB2, CAMSAP2, TMOD3, HEXIM1, TAGLN2, HNRNPH3, UBAP2, G3BP1, IRF2BP2, RPL26L1, LIN7C, PFKM, WNK1, PSMD3, CPSF4, TBC1D2, HSPA9, BACH1, TFRC, EIF4A1, RPL34, MRPS15, ANLN, GAPDH, CHCHD3, MYL9, HNRNPL, PFKP, RAN, TGM2, PDLIM7, ROCK2, RPL13, DDX17, CLINT1, NCOA6, PLOD3, CAD, SPEF2, PRDX1, TECR, RSL1D1, RPS16, KHDRBS3, MAP1B, CDK1, NPM1, SFN, ALDH1B1, ATP5F1A, ZMYM4, CSRP2, PLOD1, RPL10, SYNCRIP, AHCY, TUBA1A, SLC25A5, PGK1, DCD, NUP155, PPP1CB, COPA, RPS29, TUBG1, CSRP1, COL5A1, RPS27, PRPF19, NUDC, PML, TUSC1, CYFIP1, ERH, RPL9, S100A6, S100A4, PDIA6, RPS8, ARL6IP4, TP53BP1, RPS25, SEPTIN11, LGALS1, EIF2S1, CAPRIN1, OTUD4

Column: 41598_2019_42445_MOESM3_ESM.xlsx-AbC2_WT_KO_Rep1-Gene_Symbol
Caption: in much fewer proteins with a SS > 0.6 (Fig. 1C and Supplementary Dataset **2)**  Dataset 2
Genes (292): RAN, SQSTM1, SDHA, YBX1, RPL27A, CAV1, YBX3, DPYSL2, FAU, S100A4, RPL18, RPS6, RPL13, HNRNPL, CAD, RPL3, DHX36, GLCCI1, AKAP13, H1-2, EIF3D, ANAPC7, RPL37A, SLC3A2, MIF, RPS27A, RPS20, H2BC11, PLEC, ATP5F1C, ZCCHC17, HNRNPUL1, HNRNPH1, RPS19, RPS2, FLNB, DYRK1A, HNRNPF, FASN, RPS23, RPS3A, PCMT1, RPL8, HNRNPA1L2, DPYSL3, FRG1, TBL1XR1, KHSRP, LARP1, CLTC, SPECC1, LMNA, IGF2BP3, LDHB, GAPDH, HSPA1A, NUCLEOLIN, HNRNPM, CENPI, RPS28, DNAH9, RPS16, YWHAE, HNRNPA2B1, TUBB, S100A6, CSTB, YWHAQ, MAP1B, RPL31, MYH9, DHX9, YWHAB, MYH11, RPL22, SYNCRIP, MATR3, RPL24, ACLY, STOM, CDC27, SLC25A5, ACTB, RPL18A, BACH1, RPS5, HUWE1, DDX1, TRIM21, RPL29, EEF2, HNRNPK, HRNR, RPL32, H2BC12, HNRNPH2, ENO1, USP9X, RPS25, RPL36A, TUBB2A, LMO7, RPL36AL, H3-5, RPL35, H2AC12, RPL12, TRMT61B, SERBP1, HSP90B1, RP9, SEC31A, HNRNPU, CPS1, PABPC4, DYNLL1, CSRP2, PABPC1, RAB14, RPL21, ANXA2, IQGAP1, DDX5, H1-0, RPS15A, FLNA, EIF4A1, RPL4, AARSD1, ACTC1, HSP90AB1, TXN, TPM4, KMT2D, RPS17, FBL, PTBP1, TUBB4B, HSPA8, BASP1, MYL6, TRIM28, PPIB, COPA, RPS7, RBM10, VIM, HSPB1, BAG6, RPL23, PRDX2, SRSF3, BDP1, NME1, RPS9, YWHAZ, PML, RPL6, ALDOA, ILF3, RPL19, DYNC1H1, H2AC21, BCLAF1, CAT, CSE1L, RPLP2, AHCY, PPIA, RPL13A, CEP20, TUBA1C, ACTBL2, RNF169, RPS27, RUVBL2, DDX17, HSPD1, DDX23, NPM1, XRCC6, PARK7, RPS4X, SEC16A, DSTN, RPL11, RACK1, RPL9, H2AZ1, HNRNPUL2, OSBPL7, DHX15, LLPH, HNRNPC, SERPINH1, PCBP1, DCAF7, KHDRBS1, NSUN2, SNRPD3, EPRS1, ALB, RPL23A, ELAVL1, PFKM, CFL1, UBA52, RPL7, TOP1, RPS14, SCRIB, RPL15, LUC7L2, RPS18, LASP1, CTTN, PRDX1, THRAP3, RPL38, ARL6IP4, PRKDC, SEC13, RPS11, HSPA5, PTMA, TUBB6, AHNAK, RPS29, PKM, CSRP1, RPS3, DDX3X, EPPK1, ILF2, CAPZA1, FSTL5, RPL14, CCDC137, TUBA4A, DPYSL4, RBMX, RPS8, HSP90AA1, RPL17, TRIP12, LDHA, RPS13, PCBP2, NME2, PGK1, FAM53C, MRM1, H1-5, DSG1, POLE3, PRMT1, RPS24, RPL39, RPLP0, ATP5F1A, RPS12, HSPA9, ERH, FUS, CYC1, MYL12A, RPL36, G6PD, TAF15, RPL30, CAMSAP1, TUFM, TCOF1, RPL26, TKT, DCD, CRMP1, RPS15, H4C1, RPL27, RPL28, HNRNPR, XRCC5, H1-1, RPL7A, CAPZA2, HNRNPA0, EEF1A1, RPL10, PHF6, RPL10A, SLC25A6

Column: 41598_2019_42445_MOESM3_ESM.xlsx-AbC2_WT_KO_Rep2-Gene_Symbol
Caption: in much fewer proteins with a SS > 0.6 (Fig. 1C and Supplementary Dataset **2)**  Dataset 2
Genes (681): CAPZB, FLNB, HUWE1, RPS26, EWSR1, SLC25A4, LDHAL6A, PRPF8, ALDH18A1, TUBB2A, GAPDH, SNRPD3, EIF4B, RPL7, DYNLL1, AARSD1, UTRN, CFL1, RPN1, HSD17B10, FBL, MCM6, ACTL6A, HSPD1, RCN1, CDC27, TPM4, DIDO1, XRCC6, RPL27A, AHCY, IGF2BP1, CLTB, NCOR2, H1-5, RPL9, UPF1, ATAD3A, IKBKG, BANF1, LRRC47, AKAP17A, ARF3, RUVBL2, GOLGB1, TRIM27, U2AF1, PARP1, CCDC6, STAT3, G6PD, ENO1, YLPM1, HNRNPL, TNS2, MRPL43, HSP90AA1, SF1, RPL26L1, VIM, DDX28, CSDE1, SCRIB, SERPINH1, TUBB, TUBB4A, CDC42, MCCC1, G3BP1, ACLY, RPL23A, RPL5, CAPZA1, CCT5, SPTAN1, RPLP1, DDX17, ELAVL1, RPL36, ATP5F1C, GNL3, RPS19, PRMT5, PPP2R2A, CASP10, G3BP2, RPL38, RBM10, DDX54, YBX3, IMPDH2, RPS29, COMMD9, GTF2I, MATR3, DPYSL2, MAGED2, NUP35, PPP1CA, EIF2S3, MCCC2, CAMSAP2, CTTN, TKT, GIGYF2, TFRC, HCFC1, IRF2BP2, CARM1, LRRC59, DNAJA1, LMO7, RARS1, SRRM2, MRPL57, VCP, SEC23B, ACACA, CAMK2B, GLUL, ARHGEF2, CNN2, RPL27, LMNA, CBX3, DHX9, SRP68, CHTOP, NXF1, HDLBP, LARP4, PRKDC, RPS14, KIF5B, HNRNPH1, TFG, RBBP4, DHX15, MRPL49, LSM14A, H2AC12, HNRNPUL2, RPL18, RAC1, RPS3A, UBAP2L, RNF40, EPPK1, LIMD1, H2AZ1, SMARCC2, TBL1X, SEPTIN9, NUP88, TECR, RPL24, PABPC1, GRSF1, DPYSL3, MPRIP, CPSF3, EEF1A1, PLOD3, H2BC11, FUS, WDR77, RNF20, MIIP, PML, DAZAP1, SEC13, RP9, RPS6, RPL28, RALY, LIN7C, COPA, RPS11, RCN2, CTNND1, TPM2, TP53BP1, GANAB, RAN, VIRMA, HPRT1, CEP170, RPL30, ACTG1, SERBP1, SQSTM1, SEPTIN11, ANLN, DYRK1A, DDX23, HNRNPM, RPL31, LMNB2, TUBB6, RBBP7, MCM3, TCOF1, PFKP, HNRNPF, UQCRC2, TBL1XR1, HSP90AB1, TRIP6, LYAR, ACTBL2, SYNCRIP, CALD1, PPIA, MTHFD1, HADHA, FERMT2, YBX1, PCNT, YWHAZ, IQGAP1, EEF1D, RPS10, RBM3, DNAH9, RBMX, RAI14, ZNF638, DHX30, SPTBN1, KBTBD3, OTUD4, MTUS1, RPL8, IARS1, AHNAK2, UQCRC1, LRBA, ANAPC16, FMR1, H2AC1, NCOR1, SNRPB, HSPB1, ZMYM4, TUBA4A, TUFM, CLTCL1, RPS23, ACTN4, PPL, TES, HNRNPC, LGALS1, SRSF10, PCM1, MCM7, ACTG2, DSP, TAGLN2, SMARCC1, HSPA5, MYO1E, SLC25A12, RPL21, CAMK2D, RPL11, CCT3, PRRC2C, CPSF4, TRIM28, AGO2, SLC16A1, ATAD3B, YWHAQ, TRIO, MAP4, KPNA2, LPP, SDHA, KHSRP, RTRAF, TBC1D10C, TTK, TSN, SLC25A3, SEPTIN7, RBM14, YWHAE, RPS15, TPR, FXR2, H3C1, PRPF19, HNRNPA1, SEC31A, TUBG1, RPS27L, RNPS1, PCBP1, LIMCH1, SRSF6, TCP1, SLC3A2, RPL10, CPS1, EPRS1, TXN, TJP2, PHGDH, CIT, ILF2, USP10, NUP155, PNN, H1-2, MDC1, TUBA1A, HNRNPUL1, GSPT1, PAWR, BAG2, TUSC1, KIAA1217, EFTUD2, ACTB, SPATS2L, TUBA1C, ARF4, JUP, SUPT16H, ANXA2, RPL39, ALDH1B1, RPS8, PPP1R12A, CPEB4, MOV10, TRMT61B, CLTC, CNOT12, TRIM25, SAFB2, DIAPH1, LARP1, DPYSL4, SPEF2, AKAP9, RPL3, MSN, TACC3, FXR1, MYO1C, RPL35, H4C1, HEXIM1, HBA1, CNOT9, GPS2, SLC25A6, CHCHD3, APOB, TGM2, KPNB1, MCM5, HNRNPDL, TJP1, THRAP3, RPL12, PPHLN1, SF3B1, NME1, LARS1, DOCK7, PRR3, EVPL, CDK5RAP2, KIFC1, PPP1R18, MRPS22, TAF15, DAB2, TNRC6B, RPS2, PUM1, RPS24, NUP50, TPM1, ZC3HAV1, BAG3, PGAM5, RPS3, PA2G4, FASN, NUCLEOLIN, HSPA8, MKI67, XRN2, ETF1, HNRNPD, NAP1L1, HNRNPR, CAD, DHX36, RPL32, NONO, RPL22, PRDX2, C1QBP, KHDRBS3, RPS25, AP2M1, EIF2AK2, CPSF2, SEC23A, TBC1D2, RPL10A, SRSF7, MIF, MRPL28, NUMA1, RBM6, DBN1, RPL17, RPLP2, CDKN2A, SH3PXD2B, SRP72, HNRNPH3, TNS3, EIF3I, RTCB, TRMT112, PEG10, ALYREF, ATXN2L, BST2, RPL29, LDHB, NSUN2, COPB1, PDIA6, DDX5, RPS17, DCTN1, RPL15, MAPK1IP1L, RPS15A, HNRNPA2B1, DDX1, PDLIM7, ILF3, KPNA6, UBAP2, PLEC, RPL6, KANK2, KIF14, CAT, MAP7, INA, TOP2A, TXLNG, MYL9, SFN, DBNL, CTPS1, DYNC1H1, CLTA, KMT2D, DYNLL2, ERH, PPFIA1, NCOA6, XPNPEP3, ANAPC7, PRKAR2A, RBM15, COL5A1, GAPVD1, NUDC, MCM4, H2BC12, RPS27A, SEC16A, POLDIP3, GOLGA2, PABPC4, KCTD3, COL4A2, KIF20A, RPL14, CTTNBP2NL, CCT6A, RUVBL1, SLTM, MAP7D1, MRPS34, MRPL22, ITGB4, NME2, EIF4A1, CAVIN1, BUB3, NUP153, COPE, ALB, RPSA, CRIP1, SLC25A5, PHB1, PPP1CB, TSLIG3A, HSPA9, EIF3B, IGF2BP3, CAPRIN1, RPS9, HNRNPA3, MAP1B, RPS20, MRPS15, TMOD3, HNRNPA0, MRPS25, RPS5, KIF23, CAPN2, RPS16, EIF4G1, LASP1, PSMD3, CYFIP1, AIMP2, DCAF7, ZYX, FAM120A, EEF2, EIF4A3, RPRD2, SSB, LPCAT1, RPL13, SPECC1, PCBP2, BCLAF1, TXLNA, SRSF3, SNRPD1, CSRP1, HSPA1A, RACGAP1, RPS7, RPLP0, PDLIM5, ABCD3, NUP62, WTAP, MYH6, RPS27, SND1, S100A4, RPS13, RPL19, RPL18A, KHDRBS2, TMPO, FARSA, CNOT1, PDCD6IP, CDK1, AHNAK, RBM25, RPL13A, SRP9, H1-4, TPM3, LUZP1, EMD, TRIP12, SEC24C, PLS3, KHDRBS1, WNK1, PHB2, EIF3A, LMNB1, PLOD1, TPX2, STRAP, EIF2S1, MYH10, REPIN1, MAPKAP1, JPT2, DDX6, HNRNPH2, OGT, RPL4, RACK1, EIF3C, EIF4G3, SFPQ, MYL12A, CEP131, STK4, DDX50, CALM1, IMMT, SLIRP, RPS18, PYCR3, DDX39A, RPL36A, ROCK2, NOP53, KIF15, COLGALT1, MRPL12, SLC25A13, SMARCA4, MYL6, FLNA, HNRNPAB, ECHS1, CAMSAP1, CLINT1, PDE3A, PALLD, CALU, NUFIP2, AP2B1, HSPA1L, HP1BP3, RPL37A, MYH9, FIP1L1, ATP5F1A, ATP5PO, CPSF1, HSBP1, PRDX4, AP2A1, PRRC2A, YWHAG, EIF3D, PKM, EIF3G, WDR33, VASP, RPS12, LDHA, YWHAB, RSL1D1, XRCC5, HNRNPU, RPL34, CENPF, CSE1L, PRDX1, PKP3, YWHAH, LRRFIP1, ZC3H11A, DDX21, NUP214, NPM1, TUBB4B, KIF5C, PRRC2B, RPL23, CCT2, PTBP1, ZC3H13, TLN1, SNRNP200, DDX3X, RPL7A, RPL35A, RPS4X, HNRNPK, CAPZA2
